Paper: PMC10688619 (part 1 of 3)
Gene lists read by software from the paper's tables and supplementary files (Rummagene). Names were converted to human gene symbols, whatever the organism studied; row order is not kept.

Column: pone.0294868.s006.xlsx-REGULATED_GENES-Supplemental_Table_S3_Transcriptome_List_of_2090_genes_differentially_expressed_in_HT29_cells_infected_with_SGG_UCN34_vs_SGM_during_24_h
Caption: Fig 1B and **S3 Table**  List of the 2,090 genes differentially expressed in HT29 cells infected with SGG UCN34 vs SGM for 24 h.(XLSX)  Click here for additional data file
Genes (1990): A4GALT, AAK1, AARS1, AASS, ABCA12, ABCB10, ABHD11, ABHD15, ABHD6, ABITRAM, ABRAXAS2, ACACA, ACAD11, ACAP2, ACAT2, ACBD3, ACD, ACLY, ACSL1, ACTG1, ACTR5, ACVR1, ADAM11, ADAM17, ADAMTS9, ADCY3, ADGRA2, ADGRA3, ADGRG6, ADISSP, ADM, ADM2, ADM5, ADPRM, ADRA2A, ADSS2, AFF4, AGAP2, AGAP3, AGFG1, AGO3, AGPAT2, AGPAT3, AGPAT5, AGTPBP1, AGTRAP, AHCY, AHDC1, AHI1, AIFM2, AK1, AK4, AKAP1, AKAP12, AKAP17A, AKAP6, AKAP9, AKNA, AKT1, AKT1S1, AKT2, ALDH1B1, ALDH6A1, ALG1, ALG2, ALG3, ALKBH4, ALPK1, AMER1, AMN1, ANAPC2, ANKH, ANKHD1, ANKRD1, ANKRD12, ANKRD16, ANKRD9, ANKS6, ANO7, ANXA1, ANXA3, AP1M1, APBB2, APEX2, APLN, APPBP2, APRT, AQP1, ARAP1, ARAP3, ARCN1, AREG, ARF3, ARF4, ARFGAP3, ARG2, ARHGAP29, ARHGEF19, ARHGEF2, ARHGEF39, ARID3B, ARID5B, ARIH1, ARK2N, ARL10, ARL13B, ARL5B, ARMC6, ARMCX3, ARMCX5, ARRB1, ARRDC3, ARSG, ASAP1, ASB1, ASB13, ASF1B, ASNS, ASPHD1, ASPNAT, ATAD1, ATAD2B, ATAD3B, ATF2, ATF3, ATF5, ATF6, ATG12, ATOSA, ATP11A, ATP11B, ATP2A3, ATP2B1, ATP6V0E2, ATPSCKMT, ATXN1, ATXN2, ATXN3, AXIN2, AZI2, AZIN1, B3GNT5, B3GNT7, B4GALT2, B4GAT1, B9D2, BACE2, BACH1, BAG3, BAHCC1, BAK1, BAX, BAZ2B, BBC3, BBIP1, BBS12, BBS2, BCAS2, BCAT2, BCL10, BCL7C, BCOR, BDNF, BEND3, BEST1, BET1, BHLHA15, BHLHE40, BICC1, BID, BIRC2, BLZF1, BMAL1, BMP4, BNIP1, BNIP2, BOD1L1, BOK, BOLA1, BRAF, BRAP, BRAT1, BRD2, BRD3, BRD3OS, BRF1, BRME1, BRWD3, BTAF1, BTBD10, BTG1, BTN2A1, C18orf21, C1GALT1, C1GALT1C1L, C1QTNF1, C1QTNF6, C1orf159, C1orf216, C1orf35, C1orf54, C1orf74, C21orf58, C2orf72, C5orf22, C9orf72, C9orf85, CA13, CA5B, CACNB3, CAD, CALCOCO2, CALHM2, CALM1, CALM3, CAMK2D, CAMK2N2, CAMKK1, CAMKK2, CAMLG, CANX, CAPN1, CAPN5, CAPN7, CAPRIN2, CARF, CARHSP1, CARM1, CARS1, CASKIN2, CAST, CASTOR2, CAVIN1, CBLB, CBX2, CBX4, CBX7, CBX8, CC2D1B, CCAR2, CCDC106, CCDC112, CCDC127, CCDC134, CCDC137, CCDC149, CCDC163, CCDC174, CCDC186, CCDC51, CCDC81, CCDC85B, CCDC86, CCDC91, CCM2, CCN1, CCN2, CCN3, CCNB1IP1, CCND3, CCNF, CCNI, CCNT1, CCPG1, CCSER2, CD2AP, CD320, CD55, CD81, CD82, CDAN1, CDC25A, CDC37L1, CDC42EP4, CDC73, CDCA4, CDHR3, CDIPT, CDK2AP1, CDK7, CDKL5, CDKN1A, CDKN2B, CDR2, CDV3, CDX2, CEBPB, CEBPG, CEBPZ, CELSR2, CENPB, CENPO, CENPV, CENPX, CEP104, CEP120, CEP164, CEP19, CEP290, CEP57, CEP63, CFAP36, CFL1, CHAF1A, CHD2, CHD4, CHD9, CHERP, CHID1, CHMP1A, CHMP5, CHST12, CHST14, CHTF8, CIAO1, CIRSR, CISD3, CLCN3, CLCN5, CLDN1, CLDN12, CLDND1, CLEC16A, CLHC1, CLIP1, CLIP2, CLIP4, CLK1, CLK3, CLP1, CLPP, CLPTM1, CLUH, CMKLR2, CMTM1, CMTM7, CMTR2, CNDP2, CNIH2, CNNM3, CNOT2, CNOT9, CNP, CNPY4, COA3, COG1, COG3, COG5, COLGALT1, COMMD9, COMT, COPB1, COPG1, COQ10B, COQ8A, CPEB3, CPEB4, CPLANE1, CPNE2, CPTP, CREB1, CREB3L2, CREB5, CREBRF, CRELD1, CRISPLD1, CSGALNACT2, CSK, CSNK1A1, CSNK1G2, CSPG4, CSRNP1, CSRNP2, CSTF2, CSTF2T, CTBP1, CTBS, CTDSP1, CTH, CTXN1, CUL7, CWC22, CWF19L2, CXXC1, CYB561A3, CYB5R3, CYBA, CYBC1, CYLD, CYP1A1, CYP20A1, CYP2U1, DAAM1, DAAM2, DAB2IP, DACT1, DAG1, DAGLA, DAPP1, DBNDD1, DBP, DCAF10, DCLRE1B, DCP1A, DCTN4, DCTPP1, DCUN1D3, DDIT3, DDX11, DDX23, DDX28, DDX50, DDX59, DEDD2, DENND1B, DEPP1, DERL2, DEXI, DFFB, DGCR2, DGCR8, DHCR24, DHCR7, DHRS13, DHX37, DIAPH2, DIDO1, DISP2, DKC1, DLD, DLX1, DLX2, DMGDH, DMTF1, DNAAF10, DNAAF5, DNAH7, DNAJB1, DNAJB11, DNAJB4, DNAJB5, DNAJB6, DNAJB9, DNAJC1, DNAJC12, DNAJC2, DNAJC25, DNAJC3, DNAJC6, DNMT3B, DNPEP, DOK1, DOK4, DOLK, DORIP1, DPH2, DPH6, DPYSL2, DSG2, DTX4, DUS1L, DUS4L, DUSP1, DUSP10, DUSP23, DUSP5, DUSP7, DUSP8, DYM, DYNC1LI2, DYNC2H1, DYNC2LI1, DYRK3, E2F1, E2F7, E2F8, EAF1, EAF2, EBP, ECD, ECPAS, EDEM1, EDRF1, EEFSEC, EFEMP1, EFHD2, EFNA3, EFNA4, EFTUD2, EI24, EIF1, EIF1B, EIF2A, EIF2AK3, EIF2S2, EIF2S3, EIF3B, EIF3H, EIF3M, EIF4A2, EIF4EBP2, EIF4G3, EIF5A, ELAC2, ELF1, ELL2, ELOF1, ELP2, EMC2, EMILIN1, EMILIN2, EMP2, ENC1, ENGASE, ENHO, ENTPD6, ENTPD7, ENTREP3, EPB41L5, EPC1, EPHA2, EPHA5, EPHB2, EPRS1, EPS15, ERBB2, ERBIN, ERCC2, ERCC3, ERCC6L, ERICH2, ERLEC1, ERMAP, ERN1, ERO1B, ERP44, ERRFI1, ERVMER34-1, ESCO1, ESF1, ESPL1, ETS1, ETS2, ETV5, EVI5L, EXOSC4, EXOSC6, F12, F2R, FAAP20, FADD, FADS1, FAIM, FAM114A2, FAM149B1, FAM171A2, FAM177A1, FAM220A, FAM228B, FAM53B, FAM78A, FAM89B, FAM91A1, FASN, FBXL16, FBXL19, FBXO11, FBXO16, FBXO28, FBXO42, FBXO5, FBXO9, FEM1B, FEM1C, FEN1, FER, FERMT2, FGD4, FGF2, FGFBP1, FGFR1OP2, FGFR3, FHIP2A, FHL2, FHOD1, FICD, FILIP1L, FJX1, FKBP14, FKBPL, FLOT2, FLVCR2, FN3KRP, FNDC3A, FNDC3B, FNIP1, FNTA, FRA10AC1, FRAT1, FRAT2, FUOM, FUT4, FXR1, FZD1, FZD4, GABARAPL1, GABPB1, GADD45A, GADD45B, GAREM1, GAREM2, GARRE1, GARS1, GAS2L1, GATA2, GATA3, GCC2, GCLC, GDAP2, GDF11, GDPD5, GEMIN4, GEMIN7, GFPT1, GGA2, GHDC, GHITM, GINS1, GINS3, GLIS3, GLUL, GMPPB, GMPR, GNA11, GNA13, GNAI2, GOLGA1, GOLGA2, GOLGA4, GOLGA5, GOLGA6L9, GOLGB1, GOLPH3L, GON4L, GORAB, GOSR1, GOSR2, GOT1, GPAT3, GPAT4, GPATCH2, GPBP1L1, GPCPD1, GPI, GPR153, GPR161, GPR39, GPRC5B, GPRIN1, GRAMD4, GRB10, GRWD1, GSDME, GTF2H1, GTF3C2, GTF3C3, GTF3C5, GTPBP10, GTPBP2, GTPBP3, GULP1, GYG2, GYPC, GYS1, GZF1, H2AX, HABP4, HADHB, HAPLN3, HAPSTR1, HBEGF, HBP1, HCFC1, HCFC2, HDAC4, HDAC9, HDDC3, HDHD5, HECTD1, HENMT1, HERPUD1, HES6, HEY1, HGH1, HIF1A, HILPDA, HINT3, HIVEP2, HKDC1, HMBOX1, HMGB3, HMOX2, HNRNPAB, HNRNPH3, HNRNPUL1, HOXA10, HOXA13, HOXB5, HOXB6, HOXB7, HOXB8, HOXD13, HOXD9, HPDL, HPS6, HRAS, HRH1, HSD3B7, HSP90B1, HSPA13, HSPA5, HSPA9, HSPB8, HSPBAP1, HTRA1, HTRA2, HUS1, HYAL2, HYCC2, HYOU1, IBTK, ICAM3, ICMT, IER3, IFRD2, IFT70B, IFT88, IGBP1, IGFBP4, IGFBP7, IGSF8, IKBKE, IL17D, IL17RA, IL1A, IL1RAP, IL20RB, IL6R, IL6ST, IMMP2L, IMP3, IMPDH1, INCENP, ING3, ING5, INO80, INO80E, INSIG1, INTS5, INTS6, INTS7, INTS9, IPO7, IQCB1, IQCC, IQSEC1, IRF2BPL, IRF3, IRS1, IRS2, ISCU, ISL2, ISYNA1, ITCH, ITGB1BP1, ITM2C, ITPKB, ITPKC, JADE2, JAG1, JAK1, JMJD1C, JMJD6, JMY, JRK, JUND, KANK2, KANSL1L, KAT2A, KAT6B, KAZALD1, KBTBD2, KCMF1, KCNC4, KCTD14, KCTD7, KCTD9, KDM2B, KDM3A, KDM6B, KDM7A, KHK, KIAA0513, KIAA0930, KIAA2013, KIDINS220, KIF16B, KIF18B, KIF1C, KIF3C, KIF5B, KIFC1, KLF2, KLF4, KLF6, KLHDC10, KLHDC3, KLHDC7B, KLHL12, KLHL2, KLHL28, KLHL29, KPNA4, KPNA5, KRI1, KRT17, KRT80, KTN1, KYAT3, L1CAM, L3MBTL2, LAGE3, LAMB3, LAMP3, LARGE2, LARP1B, LARP6, LASP1, LBR, LCMT2, LDB1, LDLRAP1, LEPR, LETMD1, LFNG, LGR5, LHFPL2, LHX4, LIMK1, LIMS2, LIPG, LIPT1, LLGL1, LMAN1, LMNB1, LNX2, LOC102724159, LONP1, LOXL1, LPCAT1, LPCAT4, LPIN2, LPIN3, LRATD1, LRFN3, LRFN4, LRP8, LRPPRC, LRRC14, LRRC2, LRRC20, LRRC31, LRRC45, LRRC47, LRRC49, LRRC61, LRRC8E, LRRFIP1, LRRFIP2, LSM4, LSS, LURAP1L, LY6E, LY6G5C, LYN, LYPD6, LYPLA2, LYSMD3, LYST, LZTFL1, LZTS2, MACROH2A2, MAEA, MAFF, MAFG, MAGT1, MAMLD1, MAMSTR, MANEAL, MANF, MAP1LC3B, MAP1LC3B2, MAP2, MAP3K2, MAP3K6, MAP4K3, MAPK12, MAPK6, MAPK8, MAPRE3, MARCHF5, MARCHF9, MARCKSL1, MARF1, MARK3, MARS2, MARVELD1, MAT2A, MAZ, MBD3, MBD5, MBNL2, MBOAT7, MCAM, MCAT, MCCC1, MCL1, MCM2, MCM3, MCM5, MCM7, MCPH1, MCRIP2, MCTP1, MCU, ME2, MED24, MED25, MEF2A, MEF2D, MEIS1, MEN1, METRN, METTL13, MEX3D, MFSD12, MGAT3, MIA2, MIA3, MICAL2, MIGA2, MIOS, MIS12, MLLT3, MLLT6, MLYCD, MMADHC, MMP15, MMUT, MOCOS, MOCS3, MON1A, MON2, MORC3, MOSPD2, MPP2, MRFAP1L2, MRM1, MRM2, MRPL4, MRPS10, MRPS12, MRPS26, MRPS34, MRTO4, MSANTD3, MSRB1, MT1A, MT2A, MTA2, MTCH1, MTCL2, MTF1, MTFMT, MTFR1, MTHFD1L, MTHFD2, MTIF2, MTMR2, MTMR6, MTO1, MTURN, MVK, MXD1, MXD4, MYBBP1A, MYD88, MYORG, NAA40, NAA80, NACC1, NACC2, NAGPA, NAGS, NALF1, NAMPT, NAPG, NARF, NARS1, NBN, NBR1, NCK1, NCLN, NCOA3, NCOA5, NCOA7, NCS1, NDEL1, NDRG1, NDRG2, NDST1, NDUFAF8, NECAP1, NECTIN1, NEDD4, NEK10, NEK7, NES, NEURL3, NFAT5, NFATC2IP, NFE2L2, NFIC, NFIL3, NFKBIL1, NFX1, NFXL1, NFYA, NGFR, NGLY1, NHERF1, NHERF2, NHLRC1, NHP2, NIBAN1, NICOL1, NIPBL, NKAP, NLGN2, NLRX1, NMB, NMD3, NME4, NMRAL1, NMRK1, NNMT, NOCT, NOL6, NOP56, NOTCH1, NPFFR1, NR1D2, NR2F1, NR2F2, NR2F6, NRBF2, NRGN, NRSN2, NSDHL, NSG1, NSMF, NSRP1, NT5C2, NT5C3A, NT5C3B, NT5DC2, NT5DC3, NTN4, NUCB2, NUDT19, NUDT22, NUDT8, NUP58, NUP62, NUS1, NVL, NYNRIN, ODR4, OGFOD3, OGFR, OLFML2A, OPTN, ORMDL3, OSBP, OSBPL1A, OSCAR, OSER1, OSGIN1, OSGIN2, OSR2, OSTM1, OTUD1, OTUD7B, OXLD1, P2RY11, P3H4, PABIR1, PACSIN3, PANK4, PAQR4, PARD6A, PARP1, PATZ1, PAWR, PAXX, PCBD1, PCCA, PCDHGA4, PCDHGC3, PCGF1, PCLO, PCM1, PCNA, PCNX2, PDE4B, PDK1, PDK2, PDP1, PDXK, PEAR1, PECR, PELI3, PELO, PER1, PFAS, PFDN2, PFKFB2, PFN1, PGAM1, PGAM5, PGGT1B, PGM3, PGP, PHACTR4, PHAF1, PHB1, PHETA1, PHETA2, PHF13, PHF20L1, PHGDH, PHLDA1, PHLDA3, PHRF1, PICALM, PIGA, PIGM, PIGW, PIK3C2A, PIK3CA, PIK3R1, PIP4K2B, PIP4P2, PIP5K1B, PIP5K1C, PISD, PITX1, PJA2, PKDCC, PKM, PLAA, PLAGL2, PLAT, PLCG1, PLD1, PLEKHG1, PLEKHH2, PLEKHJ1, PLIN3, PLK3, PLPP5, PLRG1, PLXNA1, PLXNB1, PMAIP1, PMPCA, PNKD, PNPLA8, PNRC1, PODXL2, POFUT3, POLA2, POLB, POLD1, POLD2, POLE, POLR1A, POLR1C, POLR1G, POLR2B, POLR2E, POLR2F, POLR2L, POLR3C, POLR3D, POLR3F, POLR3H, POMGNT2, POP1, PPFIA1, PPFIBP1, PPIF, PPIL2, PPIL4, PPM1B, PPM1F, PPM1K, PPP1CA, PPP1R12A, PPP1R14B, PPP1R15A, PPP1R15B, PPP1R16A, PPP1R21, PPP1R3B, PPP1R9B, PPP2CB, PPP2R2A, PPP3CC, PPP4R3B, PPP5C, PPT2, PRADC1, PRDM4, PRDX2, PREB, PRELID1, PRELID3B, PREPL, PRKAB2, PRKAG2, PRKAR1B, PRMT2IP, PRMT7, PROSER2, PRPF18, PRPF19, PRPF31, PRPF40A, PRPH, PRR12, PRR19, PRR5, PRRC1, PRSS1, PRSS35, PRXL2B, PSMG4, PSRC1, PTBP1, PTDSS1, PTDSS2, PTEN, PTGER4, PTMS, PTPA, PTPDC1, PTPN14, PTPN2, PTPN21, PTPRH, PTPRM, PUSL1, PVR, PWWP2A, PWWP3A, PXDC1, PYCR3, PYGO2, PYROXD1, QTMAN, R3HDM2, RAB11FIP2, RAB11FIP3, RAB15, RAB1B, RAB22A, RAB2B, RAB30, RAB33B, RAB3A, RAB3GAP1, RAB3GAP2, RAB5A, RAB9A, RABGAP1, RABGGTB, RAD23B, RALGAPA1, RALGDS, RALY, RANBP9, RANGAP1, RAPH1, RASGRP3, RASL10B, RASL11A, RASSF5, RAVER1, RB1CC1, RBM14, RBM18, RBM26, RBM38, RBM4B, RBM7, RCAN1, RCC1, RCC1L, RECQL5, REEP6, RESF1, RETREG1, REXO4, RFC1, RFWD3, RGCC, RGS12, RGS14, RGS16, RGS19, RGS3, RHBDD1, RHOB, RHOBTB2, RHOF, RHOT2, RIBC2, RIC8A, RILPL2, RIMBP3, RIOK2, RIOK3, RIOX1, RIPK2, RIT1, RITA1, RLF, RLIM, RMC1, RMND1, RMP64, RNASEH2C, RND1, RND3, RNF11, RNF14, RNF146, RNF19A, RNF19B, RNF214, RNF26, RNF41, RNF6, RP9, RPA1, RPF2, RPP25, RPS4Y1, RPS6KA4, RPS6KA5, RPS6KB2, RPTOR, RPUSD1, RPUSD2, RRAGC, RRN3, RRP1B, RRP7A, RRS1, RSF1, RSL1D1, RSPH3, RSRC2, RSRP1, RTCA, RTKN, RTL10, RTL6, RTN4RL2, RUSC1, RUSC2, RWDD2A, RXRA, RYBP, S1PR2, SAC3D1, SAFB2, SAMD1, SAMD10, SAMD14, SAMD4A, SAMD8, SAMHD1, SARNP, SARS1, SAT1, SBDS, SBK1, SCAMP4, SCAMP5, SCAPER, SCARB1, SCD, SCFD1, SCN5A, SCRN2, SCYL2, SDC1, SDC3, SDCBP, SDE2, SDF2L1, SEC23A, SEC23B, SEC24A, SEC24D, SEC31A, SEC63, SECISBP2, SEL1L, SELENOK, SELENOS, SEMA3C, SEMA4C, SEMA7A, SENP6, SENP7, SEPHS2, SERINC1, SERINC3, SERP1, SERPINB8, SERPINI1, SERTAD1, SERTAD2, SERTAD3, SERTAD4, SESN2, SETD4, SETX, SGMS2, SGTB, SH2B1, SH2B2, SH2D4A, SH3BP1, SH3GLB1, SH3RF1, SH3TC1, SHOC2, SIAH1, SIGMAR1, SIRPA, SIRT1, SIRT3, SIVA1, SIX5, SKAP2, SKIC3, SKIL, SKP2, SLAIN2, SLC10A7, SLC12A9, SLC16A13, SLC16A2, SLC19A1, SLC22A15, SLC25A1, SLC25A10, SLC25A16, SLC25A19, SLC25A22, SLC25A23, SLC25A25, SLC25A29, SLC25A36, SLC25A39, SLC27A4, SLC29A1, SLC2A6, SLC2A8, SLC30A7, SLC31A1, SLC33A1, SLC35B1, SLC35B2, SLC35B4, SLC35C1, SLC35E2B, SLC35E4, SLC35G2, SLC35H1, SLC38A2, SLC38A5, SLC38A7, SLC39A3, SLC39A4, SLC3A2, SLC40A1, SLC45A3, SLC46A1, SLC49A3, SLC4A1AP, SLC4A7, SLC5A6, SLC61A1, SLC66A2, SLC68A1, SLC7A6, SLC9A1, SLC9D1, SLFN5, SLIT1, SLITRK6, SLK, SLMAP, SLU7, SMAD2, SMAP1, SMARCD1, SMCHD1, SMIM13, SMOX, SMPD2, SMPD4, SMTN, SMURF2, SMYD5, SNAPC3, SNAPC4, SNN, SNRK, SNRNP25, SNRNP35, SNTB1, SNX16, SNX18, SNX21, SNX24, SNX33, SNX9, SOAT1, SOCS7, SOS2, SOWAHD, SOX12, SP100, SP5, SPAG16, SPAG9, SPATA33, SPC24, SPG11, SPG7, SPHK1, SPIRE1, SPOCD1, SPOUT1, SPR, SPRY1, SPRY3, SPTBN1, SPTY2D1, SPX, SQLE, SQSTM1, SREBF1, SRF, SRM, SRP19, SRP68, SRP72, SRSF2, SSH3, SSR1, SSR3, ST3GAL2, STAG2, STAM, STAM2, STARD7, STK11, STK17A, STK3, STK32C, STK38L, STK39, STK40, STMN3, STRN, STRN3, STUB1, STX10, STX5, STX7, SUFU, SUMF1, SUMO3, SUOX, SUPT20H, SUPT3H, SUPT7L, SUSD5, SUV39H1, SWT1, SYDE1, SYF2, SYNE1, SYNE3, SYNGR2, SYVN1, TAB1, TAB3, TACC3, TAF1A, TAF1D, TAF2, TANGO6, TAPT1, TARBP2, TARS1, TATDN2, TATDN3, TAX1BP1, TBC1D15, TBC1D23, TBC1D24, TBC1D5, TBL1X, TBL3, TCAIM, TCEA1, TCF12, TCF19, TCF21, TCF7, TCP11L2, TCTN2, TEDC2, TELO2, TENT2, TENT5C, TEP1, TERF2IP, TES, TEX261, TEX264, TFAP4, TFDP1, TFG, TG, TGDS, TGFBR2, TGFBRAP1, TGIF2, TGM1, TGM2, TGS1, THAP1, THAP11, THAP2, THAP5, THAP6, THEM6, THG1L, THOP1, THRA, TIAL1, TICRR, TIGD5, TIMM21, TIMM22, TIMM23B, TIMM9, TIPARP, TIPE3, TIPRL, TJP1, TLCD1, TLCD2, TLCD3A, TLCD5, TLE5, TM7SF2, TMCC1, TMED5, TMED7, TMEM102, TMEM106A, TMEM109, TMEM115, TMEM120B, TMEM129, TMEM132B, TMEM134, TMEM140, TMEM167B, TMEM169, TMEM177, TMEM185A, TMEM201, TMEM203, TMEM223, TMEM232, TMEM250, TMEM263, TMEM38A, TMEM39A, TMEM41B, TMEM65, TMEM87A, TMF1, TNFRSF10B, TNKS, TNKS2, TNPO1, TOM1L1, TOMM40, TOMM40L, TOMM70, TOP1, TOR2A, TOR3A, TP73, TPI1, TPP2, TRABD2A, TRAF2, TRAF3, TRAK2, TRAM1, TRAPPC1, TRAPPC11, TRAPPC2B, TRAPPC2L, TRAPPC6B, TREX2, TRIB2, TRIB3, TRIM16, TRIM23, TRIM28, TRIM3, TRIM32, TRIM36, TRIM38, TRIM4, TRIM47, TRIM5, TRIM65, TRIP11, TRMT11, TRMU, TRPV6, TRUB2, TSC22D2, TSEN54, TSHZ1, TSLP, TSPAN17, TSPAN4, TSPYL2, TSR3, TTC39B, TTLL12, TTYH3, TUBA1B, TUBA4A, TUBB, TUBE1, TUBG1, TUFT1, TULP3, TUSC2, TVP23B, TVP23C, TWF2, TWNK, TXNL4B, TYSND1, TYW5, U2AF2, UACA, UBA6, UBAC1, UBE2B, UBE2G2, UBE2J1, UBL4A, UBQLN1, UBQLN4, UBR1, UBTF, UBXN4, UCK2, UFL1, UFM1, UGDH, UGP2, UHRF1, UHRF2, ULBP1, ULK3, UMPS, UNC5B, UNG, UPF1, UPP1, UQCC3, URB1, URB2, USO1, USP14, USP15, USP16, USP25, USP27X, USP3, USP42, USP47, USP5, USP53, USP54, USP8, USPL1, UTP14C, VAMP2, VANGL1, VAPA, VASH1, VAT1L, VEGFA, VEZT, VOPP1, VPS26A, VPS37A, VPS37D, VPS8, VRK2, VSNL1, VWA1, WAC, WARS1, WARS2, WASHC4, WDR19, WDR46, WDR47, WDR48, WDR5, WDR6, WDR81, WDSUB1, WHAMM, WHR1, WIPI1, WNT10B, WRAP53, WRNIP1, WSB1, WWTR1, XBP1, XKR8, XKRX, XPOT, XRN1, XYLT2, YAF2, YES1, YIPF4, YIPF5, YIPF6, YJU2B, YME1L1, YPEL5, YTHDF3, YWHAH, ZBED1, ZBTB10, ZBTB12, ZBTB14, ZBTB2, ZBTB20, ZBTB21, ZBTB35, ZBTB41, ZBTB42, ZBTB43, ZBTB45, ZBTB47, ZC3H18, ZC3H4, ZC3H7A, ZC3H7B, ZC3HAV1, ZCCHC7, ZDHHC12, ZDHHC16, ZDHHC17, ZDHHC3, ZFAND1, ZFAND2A, ZFAND3, ZFAND5, ZFP36, ZFP36L2, ZFP64, ZFP69B, ZFTA, ZKSCAN4, ZMYM3, ZMYM5, ZMYM6, ZMYND19, ZNF165, ZNF174, ZNF180, ZNF184, ZNF222, ZNF232, ZNF25, ZNF250, ZNF274, ZNF277, ZNF280C, ZNF292, ZNF324B, ZNF333, ZNF362, ZNF367, ZNF385A, ZNF433, ZNF438, ZNF441, ZNF442, ZNF449, ZNF451, ZNF48, ZNF488, ZNF530, ZNF540, ZNF544, ZNF551, ZNF552, ZNF555, ZNF562, ZNF609, ZNF611, ZNF618, ZNF629, ZNF641, ZNF654, ZNF668, ZNF674, ZNF689, ZNF697, ZNF699, ZNF70, ZNF703, ZNF75D, ZNF77, ZNF791, ZNF792, ZNF793, ZNF805, ZNF814, ZNF83, ZNF841, ZNF844, ZNG1F, ZNRF1, ZNRF3, ZRANB1, ZRSR2, ZSCAN26, ZSWIM6, ZXDA, ZZZ3
